Paper: PMC13557499
Source: Rummagene, which extracts columns of genes from supplementary tables. Genes are given as human symbols even where the study used another organism, and not in the table's order.

Column: pntd.0014175.s001.docx-2-Sample
Genes (12): BBS9, C12orf57, C3, C4A, C5, C9, NUCLEOLIN, POLR3F, POLR3G, POLR3H, SUPT20H, TBL1XR1
